Paper: PMC7537385
Gene lists read by software from the paper's tables and supplementary files (Rummagene). Names were converted to human gene symbols, whatever the organism studied; row order is not kept.

Column: JEM_20192040_TableS2.xlsx-Group_differences-Gene_names
Caption: with four control fibroblast lines using tandem mass tag (TMT) multiplexed quantitative mass spectrometry (**Table S2**)  provides proteomics data on EXOC2 patients, including data used to generate Volcano plots and profile plots of log2-transformed normalized TMT reporter intensities for cellular proteins in Patients 2 and 3 replicates and control fibroblasts  Click here for additional data file
Genes (17): ANXA3 APOB C1orf198 CD9 COL6A1 COL6A2 CTSC DKK3 EHD3 GPX7 GSTM4 HAS2 HLA-B HLA-C MROH1 SERPINB2 THBD
